Paper: PMC11091394
Source: Rummagene, which extracts columns of genes from supplementary tables. Genes are given as human symbols even where the study used another organism, and not in the table's order.

Column: fmolb-11-1385140.nxml-TABLE_4-Gene_name
Genes (9): ASCL2, BOC, CNKSR3, CTHRC1, DAPK1, ITGA6, NPDC1, SLC18A2, SLC45A3
